Paper: PMC8815403
Gene lists read by software from the paper's tables and supplementary files (Rummagene). Names were converted to human gene symbols, whatever the organism studied; row order is not kept.

Column: fcell-09-807345.nxml--protein_symbol
Genes (7): OPN1SW, RHO, RGS11, RGS6, OPN1MW, RGS9, RGS7
